Gene lists read by software from the paper's tables and supplementary files (Rummagene). Names were converted to human gene symbols, whatever the organism studied; row order is not kept.

Genes (7): BAZ1A BAZ1B BAZ2A DNMT1 EED SUZ12 UHRF1
Column: 41419_2018_Article_919.nxml--Alteration_frequency_in_TCGA_database_1
Caption: TFs and their interacting partners necessary for gene activation (coactivators) or repression (corepressors) (Table **1**)  Lineage specific master transcription factors, coactivators and corepressors of various tissues and identified genetic alterations in human malignancies44% Hetloss, fs*BAZ1BSUZ12DNMT1BAZ2A49% Hetloss, fs*UHRF191% HetlossBAZ1AEED

Paper: PMC6127320
